Source: Rummagene, which extracts columns of genes from supplementary tables. Genes are given as human symbols even where the study used another organism, and not in the table's order.

Genes (9): ACOD1 BCL2A1 CLEC10A CXCL16 IL1B MSR1 PTGS2 SOCS3 TNF
Column: pharmaceuticals-19-00088.nxml-Table_1-Protein

Paper: PMC12844713
